Gene lists read by software from the paper's tables and supplementary files (Rummagene). Names were converted to human gene symbols, whatever the organism studied; row order is not kept.

Genes (7): BGLAP CCND1 GAPDH LEF1 RAMP1 RUNX2 TCF7
Column: mmr-13-06-4689.nxml--Gene
Caption: Ltd., Shanghai, China designed with Primer Express software (version 3.0; Applied Biosystems), listed in **Table I**  Sequences of the primers used for polymerase chain reactionRAMP1ALPOCNCOL1RUNX2CCND1C-MYCβ-CATENINTCF7LEF1GAPDH

Paper: PMC4878536
